Source: Rummagene, which extracts columns of genes from supplementary tables. Genes are given as human symbols even where the study used another organism, and not in the table's order.

Genes (11): ACTB, ALKBH5, FTO, METTL14, METTL3, WTAP, YTHDC1, YTHDC2, YTHDF1, YTHDF2, YTHDF3
Column: v1.xml-Table_1-Target_protein; v1.xml-Table_2-Genes

Paper: PMC13749744
